Paper: PMC12112585
Source: Rummagene, which extracts columns of genes from supplementary tables. Genes are given as human symbols even where the study used another organism, and not in the table's order.

Column: ijms-26-04957.nxml-Table_1-Gene
Genes (28): CDH6, CST1, EDIL3, FBN1, GNAS, HEG1, HIF1A, IGFBP3, IGFBP5, IGFBP6, IGFBP7, LTBP1, MARCKSL1, MAZ, NR2F2, PCOLCE2, PGK1, PLS3, PRRX1, S100A10, S100A4, S100A6, SCUBE3, SH3BGRL3, SOX4, SPARC, SPOCK1, WWTR1
